Source: Rummagene, which extracts columns of genes from supplementary tables. Genes are given as human symbols even where the study used another organism, and not in the table's order.

Genes (208): TGFBR3 MXD3 IFI6 FGL2 ITM2C ITGAX KIR2DL4 AHSA1 PLCH2 DOCK5 IFIT3 DEDD RSAD2 TCP1 APOBEC3B CD68 CDKN1A FCGR3B PRF1 UBE2S GBP1 TUBB2B CST7 MARCO UVSSA VWA8 OBSCN ATF3 LILRA5 CCL4 EPSTI1 GZMH ZNF146 MVD EIF5A2 ODC1 DEDD2 ZBTB10 ASNSD1 FCGR3A PKIA MPP1 ZFAND2A MT2A ETV7 MAFB PM20D2 SPSB1 GZMA CCL3L3 CXCR5 ADAMTSL4 HLA-DPA1 CD4 BPGM G0S2 FGFBP2 IDUA GNA15 SKA2 DERL3 ZNF263 PGAP1 CXCL13 SLC16A4 USP18 SH2B1 PRDM1 SH3BP2 VPS45 IQCB1 GAPDH GOLIM4 ZNF841 LIPA GRIP1 LRRC28 CXCL8 ACOT9 SLC27A2 HSPD1 GSTM1 VPREB3 CCDC180 EPHA1 RTKN2 PSME2 MYH10 CCR7 IFNG AATF EIF1AY S100A11 UBE2L6 CD63 CASS4 TSACC FCER1G DUSP23 GZMB KIR2DL3 IL3RA WARS1 TNFRSF4 CXCL2 HLA-DRB5 CISD1 CCT3 ESRRA ITGAM AHR AQP9 CCL3L1 IL12RB2 CNOT6 CHN1 STAT1 MAN1C1 PBX4 SLAMF7 CD79A JCHAIN NKRF MS4A1 PMEPA1 SIRT7 CCL4L1 TYMP SMAD7 IFIT1 ZNF821 ANXA5 TBC1D9B YPEL2 C11orf21 PLPBP EPAS1 CST3 CD38 PALD1 NKG7 LILRB4 ANXA2 ECHDC1 GNGT2 CX3CR1 TYROBP MKI67 XCL2 ISG15 TGFBI TSC22D1 SPON2 PDCD11 A2M GCNT2 DPH6 CGAS FCGR2A HLA-DRB1 GBP5 CNR2 ALDOC LEF1 KRT10 TSHZ2 CD163 NCR3 PGM2L1 SMPDL3A PRKCA POU2AF1 FAM117B C3AR1 CCL3 H2AC17 XCL1 PAX5 GCNT1 PLTP MFN2 ACCS LRP1 CLIC3 TNS1 CADM1 LGALS2 ZNF683 GK IFI44 HLA-DRA CTSB P2RY6 GSAP TCN2 LMNA USP9Y HK3 TNFSF10 B3GNT2 ARSG LGALS1 S100A10 NPDC1 CPM TRIB1 TRIM41 DUSP5
Column: 41698_2025_883_MOESM7_ESM.xlsx-Sheet-Number_of_times_genes_was_extracted_with_boruta_during_LOO_folds

Genes (180): ZNF821 UVSSA SNTB2 RUNX2 CFAP97 ZNF841 STAT1 SKA2 MXD3 PRKD3 NKRF S100A11 ANXA1 ZNF267 FRMD8 UBE2S KLF10 GNGT2 CCL3 TYMP NKG7 PGM2L1 SH3BP2 FCGR3B GAPDH CCT3 CAP1 GBP5 DUSP23 SLF1 LRRC8A PLPBP BEST1 PMEPA1 HLA-DRB1 DEDD2 GRIP1 CDKN1A FAM117B LIPA DPH6 B3GNT2 ELAVL1 HLA-DRA ITGAM AATF CLIC3 TMED1 ZNF683 EPSTI1 VPS45 ZBED2 ERC1 CD63 GBP1 TNRC6C GZMH DERL3 GSAP CCL3L3 SEMA4A NCR3 ACAD11 GNA15 AFF3 CX3CR1 RTKN2 NPDC1 GK TSC22D1 FGFBP2 TGFBR3 P4HTM CD4 PRKCA PPP1R10 SH2B1 MZB1 CASS4 AKIRIN2 TIAM1 ANXA2 ACP5 RP2 MAN1C1 CGAS H2AC17 JCHAIN ECHDC1 MKI67 EIF1AY TMED3 FAM3C HCFC2 DEDD DOCK5 CCL3L1 GPR171 PSMA4 KLHL18 SERPINB1 IFI44 SLC27A2 CARD16 CXCR5 WARS1 EIF5A2 ZSCAN30 MS4A1 GZMA HLA-DRB5 GZMB IP6K1 DTX3L LMNA SLC16A4 KRT10 SIRT7 LRRC28 CPM ERGIC3 PGAP1 VWA8 PHLPP2 TNFSF10 PDCD11 TNF ETV7 BIRC2 CCR7 ACAT1 SLC39A10 CCL4 TUBB2B ASNSD1 CNOT6 CD52 SP2 AHSA1 HIVEP3 CD38 YPEL2 CPAP HSPD1 REEP3 CCT2 BRD7 XCL1 IQCB1 BAG3 LEF1 AP3M2 PRF1 BPGM MVD FUBP3 IFNG GPD2 MYH10 ZNF146 ITGAX EPAS1 TNFRSF4 ITM2C HLA-DPA1 ADA TBC1D9B XCL2 PLCH2 TCP1 ISG15 IFIT3 MTFR1L EIF5 LGALS1 ARSG FCGR3A RSAD2 IFI6 GBP4
Column: 41698_2025_883_MOESM7_ESM.xlsx-Sheet-Unnamed_4

Genes (151): CCDC152 MZB1 B4GALT5 PRKD3 VPS45 AP3M2 SERPINB1 HLA-DPA1 ZNF544 H2AC17 MKI67 OAS1 CPAP FRMD8 SEMA4A GBP4 ZNF267 TMED3 IP6K1 LRRC8A BCL2L1 ANXA1 IWS1 P4HTM ETV7 ATF3 AHSA1 ACAT1 PTGES2 FCGR3B GNA15 CARD16 PSME2 PGAP1 DTX3L CCL3 MTFR1L TUBB2B XCL2 NCR3 DEDD2 SYVN1 PSMA4 GBP5 BRD7 IFI6 LMNA KLF10 CD74 FUBP3 LRRC28 FCGBP ERGIC3 IFNG ADA MTM1 TOP2A BEST1 HSPB1 SLC39A10 SLC39A1 SNTB2 UNKL ELAVL1 TNRC6C GPR171 ZSCAN30 ISG15 ERC1 REEP3 MSRA CD52 ACAD11 ACP5 AKIRIN2 OASL ANXA5 CCR7 EXO5 SKA2 CTLA4 HLA-DRB5 CFAP97 NUDT14 CD38 TMED1 PMEPA1 PPP1R10 AFF3 KLHL18 DUSP6 GZMH LIPA NKG7 GK GZMB TIAM1 TNFRSF4 SUSD6 ZNF683 XYLT1 LEF1 RP2 XCL1 BAG3 IFI44L SP2 PRF1 GBP1 HSPD1 FCGR3A ITGAX CANT1 BIRC2 METTL6 CDKN1A C1GALT1C1 FAM3C WDR81 RUSF1 THOC7 CENPM HSPA1A IFT122 FGFBP2 TNF CAP1 SMURF1 GAPDH CPM ATP13A3 BPGM EGR2 HCFC2 TRIM52 CCT2 TYMP PHLPP2 GPD2 KRT10 EIF5 RUNX2 CXCR5 ANXA2 LGALS1 HIVEP3 ZBED2 JCHAIN EPSTI1 PLEKHO2 SLF1
Column: 41698_2025_883_MOESM7_ESM.xlsx-Sheet-Unnamed_8

Genes (146): IFI44L PIK3R1 C12orf75 CCDC152 NCR3 EXO5 GAPDH TYMP ASNSD1 NKG7 IFIT3 WDR81 DEDD2 MSRA SUSD6 RUFY1 BAG3 HLA-DRA ANXA2 TSC22D1 HSPA1A SYVN1 ATF3 XCL1 NUDT14 SLC27A2 CCL3L3 IP6K1 HOPX RPIA WARS1 PPP1CA C1GALT1C1 RUSF1 CXCR5 TAF11 OASL ETV7 ITGA5 HSPD1 SIMC1 GNA15 PSMD4 FBLN7 TRIM52 BCL2L1 GZMB EGR2 BLVRA ZNF544 PMEPA1 ALG11 STAT1 USP18 FCGR3B GK CACUL1 CANT1 XYLT1 CCDC51 LRRC28 CD74 AHR PRDM1 HSPB1 PSPH ZNF683 ODC1 PRF1 METTL6 CDKN1A HMOX2 MKI67 DENND3 CCR7 HLA-DRB5 NDUFAF1 B4GALT5 HLA-DQA1 SLC39A1 PGAP1 PLEKHO2 CENPM CADM1 TGFBR3 ITM2C SMURF1 RTKN2 CD38 GBP1 UBOX5 CISH TNFRSF4 FCGBP PLEKHG3 IL2RA PILRA HSP90AB1 ICA1 PLEK PSME2 CNOT11 CTLA4 ATP13A3 GZMA TMED1 FOXP3 UBE2D4 LYRM7 PKIA IWS1 XCL2 ITGAX GBP5 TOP2A TUBB2B EPSTI1 C1D MTM1 PTGES2 IFI6 STOM MT1E BIN3 METTL21A OAS1 JCHAIN B3GAT2 VPS45 GPR171 ANXA5 LIPA GPR132 ZNF267 PPIL3 FGFBP2 HLA-DPA1 THOC7 DRAP1 CCL4 IFNG LMNA DUSP6 UNKL IFT122 GZMH
Column: 41698_2025_883_MOESM7_ESM.xlsx-Sheet-Unnamed_12

Genes (137): OAS3 EPSTI1 HLA-DQA1 ITM2C PANK4 CXCR5 GTF2H2C CCL4 RTKN2 CENPM RUNX2 HOPX CADM1 TNFRSF4 USP18 SH3BGRL3 CCL3L3 PDE7B BLVRA TMED1 HLA-DRB5 ZNF683 C1D STAT1 NAA35 AMBRA1 ASNSD1 GZMB HSPD1 PLEK CHPT1 LRRC28 ACTN4 CCDC51 B3GAT2 NKG7 GAPDH GZMA TSC22D1 VAMP7 PLEKHJ1 GZMH PSPH LRATD2 PLEKHG3 LGALS1 ITGA5 GNA15 IFI6 FABP5 HLA-DRB1 IFIT3 TMEM101 CLK1 LMNA ICA1 NFKB2 IFNG HSP90AB1 ZNF641 SRGAP3 TUBB2B UBOX5 HAPLN3 ADGRG1 OASL CD300A RPIA DDAH2 UBE2D4 TGFBR3 LARS2 GBP5 FOXP3 TAF11 DENND3 GBP1 ETV7 ODC1 PKMYT1 AP5Z1 PILRA SLAMF7 LIPA CD74 PPIL3 MT1E DRAP1 PRDM1 HMOX2 CACUL1 MKI67 SIMC1 UBE2L6 HLA-DRA AHR IL2RA FBLN7 STOM BIN3 FGFBP2 PKIA BAG3 ALG11 C12orf75 RUFY1 HSPA1A FCHSD2 PPP1CA ZNF267 TRAPPC3 TMEM42 TYMP GPR171 CD38 RSAD1 CISH AIM2 HLA-DPA1 WARS1 LYRM7 CXCR3 SLC27A2 XCL2 ATF7 CCR7 ITGAX GPR132 CNOT11 HSPB1 PSMD4 NDUFAF1 DTX3L TMEM63A PIK3R1 TCP1 METTL21A
Column: 41698_2025_883_MOESM7_ESM.xlsx-Sheet-Unnamed_16

Genes (138): CAMKK2 TIMP2 RSAD1 SRSF4 APOBEC3A GOLGB1 IL1RN SLBP CCL2 TANK UBXN4 NAA35 TRAPPC3 ENO1 TYMP LGALS1 FABP5 CPNE3 SH3BGRL3 PGRMC1 MED15 SRGAP3 CXCL3 PIAS4 CYBA ZNHIT3 TCP1 TMEM42 ZNF709 CXCR3 HDAC8 TNS1 GTF2H2C CD163 ACTN4 NONO LILRA2 GIMAP5 TNFRSF4 CDC42 UBE2L6 ZNF641 GNG10 LONP2 PFDN2 PLEKHJ1 UVRAG NECAP1 GZMH CHPT1 CD300A PRDX1 CD63 ARID4B ARFIP1 GSTO1 VAMP7 FCHSD2 HLA-DRB1 HLA-DRA MRC1 ATF7 IFIT3 PKMYT1 IL1RAP TCN2 CXCL2 TTC13 IL10 OAS3 SLC23A2 SEC24D LARS2 AQP9 GFUS CCL4 TRAM2 IFITM1 HAPLN3 IFNG CCNT2 CDKN1A GIT2 CERKL ABCE1 ATF2 GZMA B3GNT7 ATP6V1D NFKB2 CYB5B CSNK2A2 ADGRG1 SLC8B1 RUNX2 LSP1 CPVL RBM6 VHL RAB1A HLA-DPA1 PSMA6 CORO1A SLC38A7 BOD1L1 TMEM101 MAN1A1 PCBD1 HSPA1A SRP54 LRATD2 LMNA PTGES3 QRICH1 DDAH2 NKG7 DNPEP TMEM127 OASL DTX3L TMEM63A ANXA2 SLAMF7 CD74 AMBRA1 PLK2 SP110 AIM2 PANK4 MAP1LC3B USP19 RASSF2 HAT1 DCPS PDE7B CLK1 AP5Z1 LILRA3
Column: 41698_2025_883_MOESM7_ESM.xlsx-Sheet-Unnamed_20

Genes (140): IL1RN CPVL RAB1A TANK SLC25A20 SLC8B1 NIBAN1 GIMAP5 IFITM1 TTC13 ATP6V1D TCN2 CD247 CXCR4 STAT1 ZNF709 AQP9 DGCR6 IFI6 ITGAX GFUS SP110 CAMKK2 HAT1 WARS1 UTP14A SLC7A5 QRICH1 NECAP1 ABCE1 KDM6B SGSH TMEM127 CXCL2 CORO1A ZNF675 PIAS4 NONO SRP54 PGRMC1 TNF MAN1A1 S100A11 ANXA2 ZNHIT3 FGL2 CD58 PFDN2 GNG10 H2AC18 RASGEF1B DPYD LILRA3 EPSTI1 APOBEC3A CD63 GMPPB TNS1 PCBD1 CPNE3 DCPS RBM6 ARHGAP24 C2CD5 GLCCI1 SLFN5 GIT2 ZFAND4 MAP1LC3B PTGES3 CYBA CCL4 DNPEP PSMA6 RASSF2 CXCL3 PLK2 N4BP2 UBXN4 BORCS6 RBM42 MRC1 CDKN1A CSNK2A2 RUSF1 MED15 IL2RB IFI44L GOLGB1 TIMP2 ENO1 LILRA2 SEC24D CERKL SLC23A2 EPHA4 GSTO1 DUSP4 CCL2 ARID4B B3GNT7 CYB5B TRAM2 HNRNPH1 SRSF4 HAPLN3 ATF2 UVRAG ERC1 ARFIP1 VHL LCOR SLC38A7 NOC4L TMEM183A CCNT2 IFIT3 CD55 CDC42 YPEL5 SLBP ZDHHC18 HDAC8 ZYX STING1 CD163 LSP1 MCL1 IL1RAP LONP2 CD83 NR4A2 GBP4 PILRA USP19 BOD1L1 IL10 PRDX1 GBP1 MAPDA
Column: 41698_2025_883_MOESM7_ESM.xlsx-Sheet-Unnamed_24

Genes (185): DHRS3 IFI6 ZNF675 ABCA1 CLTA MAMLD1 GNB4 EPHA4 GABARAPL2 COMMD7 CD83 SLFN5 PDE4DIP TCN2 RBM42 KMO LIPA TRIM14 SGSH XBP1 DECR1 TMEM256 TRIM26 CCNL2 NDUFS6 CCDC82 IDH2 FGL2 ZFAND4 PPIE ZDHHC18 TNS1 LCOR DEXI CUL7 SEC23A MYO15B CD99 EPC1 LAMTOR2 LILRA5 SMS PSMA3 STING1 S100A11 SLC38A6 DELE1 SLC31A2 IFITM1 IFI30 LAMTOR5 AIF1 SH3BGRL3 YPEL5 RBM27 QTMAN PGAP2 DDX27 ZYX KXD1 NIBAN1 RTN3 TMEM183A CORO1B BORCS6 HSD17B4 ZBTB16 SMG7 KDM6B ADAMTSL4 CD55 ATP5PD PTAFR RUSF1 SIPA1L1 SFXN3 SLC7A5 FBXW5 HLA-DOA CD4 N4BP2 SDC4 PPM1G CD48 SLC20A1 DPYD RASSF2 RNF181 PPARGC1B ARHGAP15 MT1X ARHGAP24 PARP14 MAP1LC3B BTN3A1 RBM39 KDM6A GLCCI1 HIGD1A RBM4 TANGO6 DGCR6 MRC1 RHOB ALG2 GBP4 DOCK8 NANS OGT UBE2G1 NR4A2 TAGAP NOC4L KCNAB2 GMPPB STAT1 IL2RB EIF4A2 FBXO7 RBMX ARHGEF3 SLC25A20 RABGEF1 ECSIT HNRNPH1 IPMK FOSB GOLGA4 HAPLN3 SMC3 H2AC18 CD58 TRPM7 HLA-DRB5 IMPDH2 RASGEF1B SQOR TUBA1C CTSD ERC1 EPSTI1 TP53INP2 DUSP4 NUDT21 WARS1 C2CD5 SLAMF7 MIEN1 LILRB5 UTP14A TMEM205 DPY30 MAPDA TPMT PTGES3 RAB13 CBFB GOSR2 KMT5B ATG4A TNF IGSF6 TPR GBP1 BCL2A1 IER3 CHN2 LILRA3 IFI44L ECHDC1 PLD4 PILRA CD247 CD14 FAABTP GBGT1 TUBB6 ITGAX PIK3C3 MARCO ERP44 MCL1 PSMD13 CCNC CXCR4
Column: 41698_2025_883_MOESM7_ESM.xlsx-Sheet-Unnamed_28

Genes (203): ABCA1 HNRNPH1 SMS SLC31A2 DYNLT1 DHRS3 ITPR1 TP53INP2 PSAP OXA1L KANSL1 GBP1 PLAAT4 MARCO TPMT MT1X RASGEF1B SMARCA5 DCXR DEXI APOBEC3C FBXO7 SQOR MAP1LC3B NUFIP2 ATP5PD DELE1 ZC3H15 GOLGA4 SMG7 UQCRFS1 PAICS TRPM7 GABARAPL2 PIK3C3 SFXN3 IFI30 CCDC82 PSMD13 LAMTOR5 CHN2 ECSIT PLD4 SIPA1L1 SLC20A1 TMEM33 IGSF6 CD14 ATG4A SYNE2 CD48 LILRB5 FBXW5 NDUFA12 BTN3A1 SLC46A1 ZBTB16 CX3CR1 ATP5ME CD4 EIF4A2 PPARGC1B LIPA KCNAB2 UBE2G1 PDE4DIP RAB13 PGAP2 CORO1B CTSD CTBP2 ECHDC1 ALKBH5 SH3BGRL3 CHD1 RBM39 SLFN5 ANXA5 RABGEF1 PTAFR TMEM256 ATP5IF1 HLA-DOA HSD17B4 LILRA5 TRIM26 FCGR3B COMMD7 HIGD1A IDH2 KMO ISG20 BATF NPRL3 PARP14 ARL6IP5 NDUFS6 RBMX FOSB SMC3 QTMAN LAMTOR2 TAGAP FGFBP2 RBM27 XBP1 IER3 DPY30 RBM4 CCNC KDM6A TXLNA TBC1D3C TCN2 MAMLD1 GIMAP6 SLC38A6 ZNF7 UCHL5 SCO1 TNS1 APEX1 RHOB RASSF2 GBGT1 SEC23A HLA-DRB5 ISG15 GGA1 RNF181 ELOA KXD1 TUBB6 SUB1 PTGES3 CLTA RTN3 ARHGEF3 PSMD8 CCNL2 TMEM267 HK1 SELL MIEN1 RAB6A DDX27 VBP1 NANS ADAMTSL4 ARHGAP15 PPM1G DECR1 ANKRD13D LILRA3 MRC1 TANGO6 ALG2 AIF1 FAABTP SDC4 MYO15B TAP1 GNB4 PSMA3 YWHAQ SCAPER TUBA1C B3GNT7 SLAMF7 BCL2A1 HIP1R HNRNPA0 CRTAM CD99 APOL2 TWF2 CCL4L2 TRIM14 IMPDH2 KMT5B NUDT21 IPMK CCL4 CUL7 CTC1 EPC1 PABIR1 TRIAP1 NDUFA2 TPR TMED2 ATP2B1 ADRB2 TMEM205 GOSR2 ERP44 DOCK8 HLA-B CAMTA1 OGT TDG CBFB PPIE
Column: 41698_2025_883_MOESM7_ESM.xlsx-Sheet-Unnamed_32

Genes (179): IGSF6 ANAPC11 MTHFD2 PLAAT4 HLA-B BRAP GSTO1 NUFIP2 PHLPP2 ACAP2 ISG20 CD163 GLTP HNRNPH1 NUP85 CAMTA1 ARRDC1 GMFG IDH3G CCL4 VBP1 MAP3K8 CD33 CREB1 HIP1R TRIAP1 STIM1 SQOR PLCG2 CCL4L2 FBP1 C19orf38 GSTM1 SELL ZGPAT PIP5K1C RNASET2 SMARCA5 BTN3A3 TTC39C SCAMP1 HLA-C SYVN1 TXLNA ANXA5 UCHL5 RNH1 SUB1 CCDC51 GIMAP6 NTHL1 ISG15 BATF GCN1 SNX2 TMED2 HK1 PGK1 OXA1L ARPC4 ANKRD13D SLFN5 SLC46A1 TAGLN2 ATP2B1 MYO15B TOX4 COX4I1 AIG1 PSENEN SCAPER OAZ1 TMEM267 CTSB CTC1 APEX1 ARL6IP5 TWF2 DYNLT1 GGA1 SLC30A6 SAFB2 SYNE2 SGTB ETNK1 DSTN HLA-DRB5 SNRPB CHN2 NPRL3 CCDC47 PPM1M ALKBH5 TNS1 TCP1 NOL7 MPP1 APOL2 GSTP1 ARF4 PNPLA2 UQCRFS1 PABIR1 PSAP MRFAP1 TBC1D3C B2M PPIL2 NDUFA2 SYMPK PSMD8 ZBTB20 CTSD CTRL HK3 E4F1 ZNF7 RHOA CYB5D2 ELOA DNMBP SCO1 ATP5ME ARHGEF1 S100A10 BTBD7 AREL1 RGL1 HARS2 RAD51C ZMYM6 TDG DCXR CHD1 ATP5IF1 TPM3 POLR2J3 HSPA1B TAP1 DDX3Y APOBEC3C B3GNT7 RBM26 ANXA2 NDUFA12 LGALS8 MARCO C3AR1 CTBP2 ITPR1 PLEKHB2 ZC3H15 RAB6A IFI30 PSMB8 HNRNPA0 SDHC BOLA2B TMEM33 YWHAQ PAICS FGFBP2 KANSL1 TALDO1 SEC16A FCGR3B ADRB2 LRRC37A3 TMEM154 PLEKHF2 AIF1 UPP1 CX3CR1 CXCR3 CRTAM TLR2 GLO1 THOC3 USP18
Column: 41698_2025_883_MOESM7_ESM.xlsx-Sheet-Unnamed_36

Genes (187): PCID2 CTRL TPT1 SCAMP1 SGTB SLC30A6 CCDC47 PSMB8 GAPDH CD163 PDIA6 PLEKHG2 ALDOC AREL1 NOL7 TMEM222 GLO1 PZP FAM217B ZBED2 PARN TNFSF9 GSTP1 ZNF292 CCL4L2 PRDM1 S100A10 BUD23 DDX3Y MTHFD2 EIF3CL NUMB CREM HSPD1 PGK1 ZBTB20 TCP1 PTMS TM9SF1 TAGLN2 MARCO B3GNT2 ATP7A BRAP USP18 H6PD NFX1 ANAPC11 LRRC37A3 PLXNA3 GSTM1 CTSD BTN3A3 TLR2 PPIL2 RHOA NR4A1 CTLA4 VCAM1 KDM2B ANXA5 MBOAT1 CDC42EP3 BTBD7 TPM3 PIP5K1C IER2 SLC39A14 TALDO1 EGLN1 TNS1 PLCG2 CEP57 AIG1 ATP6V1G1 BEX4 PSENEN SNX2 SAFB2 METTL25 E4F1 APOBEC3H COX4I1 PHLPP2 SNRPF MPP1 HLA-C EIF4G2 PSMC3 URM1 YPEL5 RNH1 PCCB ARPC5 ARHGEF1 RAD51C TGFBR3 MYO15B MAP3K8 STIM1 THEMIS2 PAM16 POLR2J3 GCN1 CD2BP2 ZGPAT MRFAP1 GRK2 SH3BGRL3 HNRNPH1 KLF7 TOX4 VPS13B ZNF121 RNASET2 NUP85 CYB5D2 CADM1 B2M SMG1 ACAP2 SLC38A2 CREB1 TTC39C GLTP GSTO1 BOLA2B SYVN1 ARPC4 UPP1 SQOR LGALS8 ARF4 ZNF76 CD33 ETNK1 FCGR3B AIF1 CCDC51 IDH3G IGSF6 FBP1 RGL1 CTSB DNMBP GART SLC4A7 THOC3 PLEKHB2 DNAJB1 IMMT PPM1M CSDE1 CERS6 PNPLA2 ATP5ME SNRPD3 DSTN SRPRA C19orf38 GMFG ARRDC1 SYMPK CXCR3 SDHC TMEM154 IFI30 C3AR1 QRICH1 SDHAF2 WASHC5 HSPA1B REL RNF44 SNRPB CHN2 HARS2 NTHL1 RBM26 HK3 HLA-DRB5 OAZ1 ANXA2 ZMYM6 VPS25 SEC16A PLEKHF2
Column: 41698_2025_883_MOESM7_ESM.xlsx-Sheet-Unnamed_40

Genes (133): ERLEC1 POLR2G FLOT1 GRK2 SUGT1 APOBEC3H CREM CD48 PLEKHG2 BHLHE40 PZP FAM217B SPRYD3 EGLN1 GAPDH ENTPD1 METTL25 CHORDC1 MTHFD1 SNRPD3 PLEKHM1 NUP210 POLR2K REV3L SMG1 WASHC5 FCGR3B BUD23 GSTP1 EDEM1 HSPD1 MAF1 PAM16 SNU13 CD2BP2 PSMB2 CLPTM1 IER2 CADM1 ADAR NR4A2 PLXNA3 TMEM222 FAM110A CCT5 JMJD1C AMMECR1 SRPRA PSAP MYL6B TPT1 URM1 ALDOC SLC38A2 PTPN22 ATP6V1G1 CCNDBP1 THEMIS2 PARN ATP7A CSNK1A1L CTLA4 CCDC141 SDHAF2 MBOAT1 HAVCR2 GART NR4A1 SH3BGRL3 KDM2B CDC42EP3 EME2 VAMP3 TM9SF1 ZNF76 CERKL DGKH IMMT CERS6 JUNB LMF2 PDE4A DDX24 ETV7 NFX1 SH2D2A BRPF1 RBPJ B3GNT2 H6PD CSDE1 CCL4L2 ARRDC3 NUMB ZNF121 ZNF292 SERPINB9 YPEL5 SLC39A14 PRDM1 IL12RB2 VPS13B VPS25 PDIA6 CEP57 DNAJB1 STIP1 SLC4A7 RNF44 TNFSF9 SMC1A QRICH1 REL BEX4 REEP3 KLF7 VCAM1 TCP1 MPHOSPH9 PTMS CCR7 PCID2 PSMC3 SNRPF EIF3CL TGFBR3 LGALS1 EIF4G2 PCCB ZBED2 GUK1 DNAJB6 ARPC5
Column: 41698_2025_883_MOESM7_ESM.xlsx-Sheet-Unnamed_44

Genes (156): REEP3 ISCA1 CD163 EXOC3 CD48 EDEM1 PXK B3GNT2 CD2 CCR7 PGK1 CERKL PSME4 FBP1 ADAR POLR2G PPP1R10 UBE2D3 PIGQ SLC39A8 AQP9 ARPC5 SLC38A1 SERPINB9 PHACTR4 GSTO1 SMC1A LMF2 HLA-C ZNF227 AMMECR1 CCT5 REV3L CD300C NPM1 SRSF2 RGS2 CHPF2 PAFAH1B1 ETV7 RBM19 SF3B1 ZNF589 CGRRF1 TMEM107 VSIG4 CSTB TNFSF14 HK3 IFIT3 BHLHE40 SPRYD3 PDE4A UBLCP1 ERLEC1 LGALS1 DCXR NMD3 CREG1 TADA2A DDX47 NR4A2 SNU13 CD84 POLR2K TALDO1 EOGT CAPZA2 EME2 SLC2A9 TNS1 PEX16 TPI1 CD68 DNAJB6 ABHD16A PTGES3 NFU1 CCDC141 PTPN22 PGPEP1 NUP210 IL12RB2 OAZ1 VAMP3 NLRP1 CACUL1 SUMO1 NUDT1 BSG CLPTM1 MPP1 MTHFD1 CHORDC1 C3AR1 BPNT2 FAM114A2 BRPF1 MAF1 TCP1 JUNB ORMDL2 FBXL12 GPR137B SMIM15 IL10 SPRED2 CAPZB NDUFA1 CLTA SMIM11 ANXA2 ENTPD1 SH2D2A PPIL2 P2RY11 N4BP2L1 PSMB2 SLC35A5 GUK1 MPHOSPH9 CTBP2 AURKAIP1 FAAP20 MAFB H2AJ DGKH PPIA LILRA3 CSNK1A1L STIP1 CELF2 FLOT1 ARRDC3 HAVCR2 MYL6B PLEKHM1 GAPDH TBCCD1 ATP6V0E1 JMJD1C SUGT1 DIABLO CCNDBP1 IFI44L CCDC88A DDX24 MAX LPGAT1 THOC2 RBPJ LILRB2 FAM110A PSAP ATP5F1E LAMP2
Column: 41698_2025_883_MOESM7_ESM.xlsx-Sheet-Unnamed_48

Genes (139): RBAK SMIM11 LILRA3 MARS2 CD300C EDEM1 ZNF589 NR4A2 MPP1 OAS2 BSG SLC25A20 STK38 AQP9 TNS1 RASGEF1B DUSP4 NR4A1 EOGT GBP2 DCXR ATP5F1E EXOC3 NUDT1 HLA-C SEC11A HLA-DRB5 SLC39A8 SLC35A5 BPNT2 FAAP20 BST2 SUMO1 ZBTB1 HLA-DRB1 PTGES3 IL10 FBP1 H2AJ OTULIN UBLCP1 DCAF5 ANXA2 CCDC88A ELL2 GBP4 CAPZA2 PPIL2 NIBAN1 THOC2 UBE2D3 PSME4 CCT8 PHACTR4 SLC38A1 CD2 GSTO1 MCOLN2 LAMP2 SLC2A9 CAPZB PXK UROS TALDO1 TMEM107 SMIM15 GBP1 CACUL1 DIABLO CSTB TBCCD1 MAX P2RY11 CREG1 FBXL12 METTL3 PPIA CD84 LPGAT1 DEPDC5 DDX47 BRD9 OAZ1 TADA2A ORMDL2 CTBP2 ABHD16A PEX16 PIGQ PAFAH1B1 AURKAIP1 HSPB1 MAFB CHPF2 STAT1 ISCA1 NDUFA1 DGCR6L PGPEP1 PGK1 HAPLN3 AIMP2 TNFSF14 GALC YPEL5 KDM6B RBM19 HK3 C3AR1 PPP1R10 NFU1 IFI44L NMD3 UBE2Q2 IFIT3 ZNF227 FAM114A2 ITGAX ATP6V0E1 CD68 VSIG4 CELF2 NLRP1 GPR137B LILRB2 SLFN13 N4BP2L1 CD163 RGS2 CGRRF1 TPI1 MPHOSPH9 B3GNT2 SPRED2 SRSF2 SF3B1 CLTA NPM1 SERTAD3
Column: 41698_2025_883_MOESM7_ESM.xlsx-Sheet-Unnamed_52

Genes (89): AIMP2 GALC ZNF275 H2AC19 SERTAD3 IFI44L PHF1 METTL3 HNRNPAB AREG OTULIN PSMC6 TAF3 KDM5D HSPB1 ATP6V1B2 HLA-DRB5 WDR54 EPSTI1 AGO2 ELL2 ADI1 NDUFA6 ANKRD17 GBP1 CCND2 CUL4A CCT8 IFITM1 COPS6 EME2 PLOD1 TCF3 RBAK DGCR6L PARP14 ZYX TNFAIP3 SLFN13 HLA-DQB2 GSTM1 KDM6B NR4A2 DPYD ZBTB1 NIBAN1 STK38 UBE2Q2 CSRNP1 NXPE3 ARF6 MCOLN2 PTPRC GBP2 UROS SEC11A LSM2 DEPDC5 DCAF5 VIM SLC25A20 STAT1 OAS2 BST2 NR4A1 EPS15L1 SOX4 APOBEC3B ZNF429 NFKBIB YPEL5 AHNAK MMADHC DUSP4 PLEKHJ1 MED13 SELL JUN ITPR3 BRD9 GBP4 HLA-DRB1 EDEM1 MARS2 RASGEF1B HAPLN3 ITGAX ASTN2 CLNS1A
Column: 41698_2025_883_MOESM7_ESM.xlsx-Sheet-Unnamed_56

Genes (152): JUN PVR ZNF331 MARCO SMYD5 HSPA1B PLIN2 COPS8 PLEKHJ1 PIP4K2A WASHC2C ELL2 SOX4 AHNAK EME2 TCF3 TNS1 IFI30 MMADHC ITPR3 CERKL PIAS2 RNF19B BTBD19 MED13 TMED1 HLA-DQA1 ARPIN-AP3S2 KDM5D ZNF275 ZYX RGL1 HNRNPA1L2 ANKRD17 TGM2 BAG6 OASL TSSC4 PILRB SPCS2 TBC1D8B AGO2 HAUS7 GAPDH MCUR1 CD2 ANXA2 HSPB1 PXK CTSD ATP6V1B2 GTPBP10 USP39 ARF6 SBDS LAMP2 EPS15L1 CSGALNACT1 MANBAL ADI1 CCND2 RBM19 KANSL3 LSM2 CCNL2 IFITM1 AQP9 ATP5F1E KCNJ2 PSMC6 PLD4 IL3RA MYO15B LRCH1 HLA-DQB2 WDR54 EPSTI1 SLC8A1 PARP14 VIM SLC1A3 RGS1 MSR1 IFIT3 PLOD1 PTGES3 CLNS1A CTSB NUBP2 NBN HNRNPAB ANXA5 PTPRC IMPDH1 PHF1 GSTO1 SPRYD3 NME6 C3AR1 HLA-DRB5 PBX3 SLC27A1 EML4 BORCS8 NFATC3 SLIRP S100A10 HDAC7 GSTM1 APOBEC3B MZF1 NFKBIB ZNG1A COPS6 RAPH1 NDUFA1 ZNF248 NUDT1 STAG1 ARHGAP24 ASTN2 CUL4A CSRNP1 MPP1 MOB1B HDAC8 ZBTB4 RAD51C NSL1 TSC22D2 ELK1 TCN2 AP2S1 TAF3 PRPF38B ZNF429 PTGS1 ERAP2 CELF2 HNRNPH1 MT1E STAMBPL1 TNFAIP3 NDUFA6 SELL CD163 AREG DPYD C5orf22 NXPE3 H2AC19 RAB1A
Column: 41698_2025_883_MOESM7_ESM.xlsx-Sheet-Unnamed_60

Genes (159): RAPH1 GGNBP2 RELL1 GSTM1 S100A10 STAMBPL1 RNF19B FAM91A1 SRSF7 ANXA5 NUDT1 SMYD5 STAT1 HLA-E TCF4 KANSL3 PLIN2 RGS1 MARCO IFIT3 HNRNPH1 LAMP2 HDAC7 TSSC4 PPM1F AGPAT3 USP36 C5orf22 POLR2J2 DDX5 MAK16 BTBD19 HNRNPA1L2 GSTO1 PBX3 ERAP2 MYO15B DNAJA1 PNISR FUBP3 SPRYD3 IL3RA ANXA2 TCN2 DEK HAUS7 CELF2 ALDOA THOC3 PLD4 MCUR1 HSPA1B LAT2 TBC1D8B ELK1 PXK COPS8 TMED1 LRCH1 SLC9A7 C3AR1 CSGALNACT1 GAPDH PIP4K2A ARPC1B GTF3C5 CCR7 JTB ZNF248 WASHC2C MT1E MOB1B IFI30 NIBAN3 SRSF6 NFATC3 SIRPA MZF1 RAD51C ARHGAP27 TRIM22 NBN NIFK SLIRP TGM2 POLD2 RBM19 NUBP2 SRSF11 AQP9 EIF3CL EML4 TK2 GTPBP10 RGL1 OASL PRPF38B NSL1 HSPD1 RASGRP1 TNS1 CTSD FTL PAXX SPCS2 IMPDH1 PIAS2 TMEM245 ERGIC2 NT5C SLC8A1 CHP1 IKZF5 SBDS PVR HNRNPC HLA-DRB5 SLC27A1 HLA-DQA1 TSC22D2 CCNL2 PTGS1 BAG6 MPP1 MSR1 PTGES3 CERKL CTSB OSGEP NME6 NDUFA1 HLA-B CTBP1 ARGLU1 CD2 USP39 HSPB1 PAAF1 PILRB STAG1 GGA3 ARPIN-AP3S2 EPSTI1 ZNF331 SLC1A3 ARHGAP24 HDAC8 ZBTB4 RAB1A CD163 ATP5F1E MANBAL AP2S1 SUSD1 CSTB ZNG1A PARP14 BORCS8 KCNJ2
Column: 41698_2025_883_MOESM7_ESM.xlsx-Sheet-Unnamed_64

Genes (84): FAM91A1 PPA2 DENND5A PNISR HSPB1 NIFK HNRNPC HLA-E CD38 GGNBP2 FUBP3 NIBAN3 EPSTI1 HAX1 HLA-B RELL1 SLC35E2B SIRPA SRSF7 ZBTB16 PAN3 B4GALT5 OGFRL1 PARP14 PPM1F TMEM245 CTBP1 OBSCN ARGLU1 TCF4 NT5C GGA3 USP36 MAK16 ARPC1B SRSF11 ALDOA ATF3 OSGEP POLD2 SLC2A14 TRIM22 THOC3 STAT1 JTB TRAP1 GSTM4 GTF3C5 IKZF5 IGFLR1 OASL FTL CSTB ARHGAP27 IFITM3 SRSF6 LAT2 DDX5 CHP1 CXCR6 DEK ATAD3B CCR7 FCGR3B CXCL13 RASGRP1 AGPAT3 SUSD1 EIF3CL CBX5 PAAF1 ITGAX HSPD1 NBR1 PAXX BATF SLC9A7 SUPV3L1 ERGIC2 DNAJA1 DUSP6 TK2 POLR2J2 FGFBP2
Column: 41698_2025_883_MOESM7_ESM.xlsx-Sheet-Unnamed_68

Genes (55): SLC35E2B USF1 CERKL USP18 CD226 CBX5 GSTM4 ZNF821 COPE NBR1 FGFBP2 POLR1H RHEX HCST ZBTB16 DENND5A HLA-DRB5 UBL4A FCGR3B TUBA4A IGFLR1 EPSTI1 OASL OGFRL1 ATAD3B NBEAL1 SLC16A4 CD38 IFITM3 PRELID3B PPA2 CXCR6 OBSCN SLC2A14 TRAP1 MAP3K12 SERPINB9 BATF ITM2C PAN3 HAX1 AREG CTLA4 CXCL13 ISG15 TSHZ2 B4GALT5 PIK3IP1 DUSP6 ATF3 CHURC1 CALU ITGAX STAU2 SUPV3L1
Column: 41698_2025_883_MOESM7_ESM.xlsx-Sheet-Unnamed_72

Genes (67): COPE FTO HSPA1B STAU2 PRMT7 ITPR1 YARS1 CCDC141 GNA15 PATL2 SELPLG KLRK1 HLA-DRB5 PRPS1 ADA MAP3K8 NCDN MAP3K12 POLD1 ZNF821 CALU DNAJB1 IFIT3 NBEAL1 OASL IDH2 EPSTI1 SLC16A4 USF1 AREG GIMAP4 STING1 PRELID3B ABTB2 CTLA4 ACTR10 PIK3IP1 RHEX HCST RSBN1L ITM2C POLR1H UBL4A GTF2H3 DNAJC25 CHURC1 SERPINB9 B2M RGCC PRDM1 TGIF1 CD38 CD226 ISG15 TUBA4A TSHZ2 TCP1 CLPTM1 CMAS CDC40 HLA-DQA1 UBB USP18 G0S2 SLX1A CERKL CD200R1
Column: 41698_2025_883_MOESM7_ESM.xlsx-Sheet-Unnamed_76

Genes (62): FTO HLA-DQA1 GIMAP4 FCGR3B ADA PRDM1 CCR7 EIF4E2 ADAM19 IGF1R B2M TMEM71 CDC40 CCDC141 PRMT7 EPAS1 OASL MOB3C CD200R1 S100A4 RSBN1L ABTB2 FGFBP2 UBB TCP1 CD38 IFIT3 CMAS STING1 MAP3K8 PATL2 FBXO6 CLPTM1 KLRK1 GTF2H3 NCDN YARS1 POLD1 ISG15 DNAJB1 CTLA4 IDH2 G0S2 DNAJC25 PLEKHG3 RGCC TYMP GNA15 S100A11 PRPS1 SLX1A FAM117B CTSB ACTR10 TGIF1 ITPR1 MX1 CEMP1 HLA-DRB5 OAT SELPLG HSPA1B
Column: 41698_2025_883_MOESM7_ESM.xlsx-Sheet-Unnamed_80

Genes (68): FAM117B ITPR2 TYMP TMSB10 B2M FBXO6 SGK1 TMEM71 CDC42EP3 CD38 FCGR3B TMED3 COMMD3-BMI1 GNG5 ESD EIF5A2 HSPA1A IGF1R PFKL ZBED6 PDE7B CAPZA1 OAT PLEKHG3 CD83 LSM6 HIVEP3 PTGER2 CLEC2B CXCR4 IFITM3 S100A11 RBPJ CREBZF IFIT3 ATP5F1E NICN1 ZDHHC12 CAP1 NAAA RBX1 MX1 CCL3L3 LLGL2 LRRC42 CTLA4 CEMP1 EIF4E2 UBB ANKRD37 ISG15 PLEKHM3 ZC3H7A TRAPPC8 EPAS1 HSPA1B CTSB PRDX5 TRIM59 STK4 NLRP6 FGFBP2 ADCY3 S100A4 CCR7 MOB3C CHUK ADAM19
Column: 41698_2025_883_MOESM7_ESM.xlsx-Sheet-Unnamed_84

Genes (76): HSPA1A SH3GLB2 PDE7B CCL3L3 CHUK ATP5F1E SLC37A4 RBPJ TNF OASL LLGL2 ZDHHC12 CXCR4 CREBZF GPR65 PTGER2 IFITM3 CAPZA1 LGALS1 CD83 NAAA CAP1 TNFSF10 DNMT3A ZNF518B AHNAK GNG5 KLRG1 HIVEP3 HSPA1B IDH2 JRKL S100A11 CTLA4 TRAPPC8 TMED3 TMSB10 XAF1 ESD ZBED6 COMMD3-BMI1 EIF5A2 NRIP3 STK4 ADCY3 IKZF5 NLRP6 URI1 IFI44L APOL2 SGK1 PLEKHM3 NICN1 PRR12 CDC42EP3 TRIM59 CD38 C1D PDE4B LSM6 ITPR2 EMP3 PRDX5 ZNF512 ANKRD37 JCHAIN RBX1 ZC3H7A AGPAT2 CISH NADK2 PFKL UBB UBTF CLEC2B LRRC42
Column: 41698_2025_883_MOESM7_ESM.xlsx-Sheet-Unnamed_88

Genes (77): SMG7 GPR65 COMMD7 C1D KIR2DL4 STK39 S100A11 MSC FDFT1 ZNF518B CBLB CLSTN1 INPP4A PAM16 JRKL RBM7 MESD CERKL TP53INP1 IFI44L CISH PSME3 PRDM1 HSPA1A TPT1 GAPDH HSDL1 ITM2A SH3GLB2 EXOSC8 PRR12 SLC37A4 TRIM39 ITGAL EMP3 DDX1 JCHAIN RBX1 ZNF512 NADK2 HSPA1B URI1 LGALS1 MOAP1 TNFSF10 NRIP3 FYN TNF CTNNA1 DYNLT1 PTK2B DNMT3A GOLIM4 GPR183 PDE4B SMIM12 UBTF APOL2 OASL DDA1 DNAJB1 ZNF587 SRCAP XAF1 AHNAK DDIT4 PDE4DIP PHAX IDH2 CFAP410 IKZF5 ITPA UBA2 AGPAT2 NCF1 INCENP KLRG1
Column: 41698_2025_883_MOESM7_ESM.xlsx-Sheet-Unnamed_92

Genes (46): TPT1 FYN SMG7 GOLIM4 INPP4A ITM2A TRIM39 HSPA1B DDA1 CBLB CTNNA1 GAPDH RBM7 SMIM12 UBA2 MSC NCF1 CERKL MOAP1 PHAX DNAJB1 FDFT1 PSME3 DDIT4 ITGAL HSDL1 CFAP410 CLSTN1 PRDM1 HSPA1A PAM16 DDX1 TP53INP1 ITPA PTK2B STK39 MESD PDE4DIP KIR2DL4 SRCAP COMMD7 DYNLT1 GPR183 ZNF587 INCENP EXOSC8
Column: 41698_2025_883_MOESM7_ESM.xlsx-Sheet-Unnamed_96

Genes (98): TIAM1 ZMYND8 MAZ SLC44A2 IFITM3 PLPP1 UTY CCM2 FCHSD1 GPHN LGALS3 CDK7 LETM1 NR4A1 VEZF1 ATF3 RARA PRIMPOL NPIPA7 CKS2 DNAJA2 TCHP NBPF1 LGALS1 HSD17B12 SUPT3H CXorf65 API5 NPLOC4 BIN2 BLZF1 RANGAP1 OAT CNEP1R1 WARS1 ADAM8 DIMT1 STAT1 HLA-F STMN3 NUDT21 AMT WWOX TNFSF9 OSBPL8 SLX1B ARHGAP26 PIM2 ZSCAN30 PHKA2 TUBGCP6 CTNND1 ARHGEF1 ADAT1 ENTPD1 ANKZF1 ZFP14 CHKB FPGS ITPR3 STK26 TSR2 DIABLO SLC16A7 SLC24A1 CCR7 MAPK6 NPEPPS UNC50 ESD NPRL2 WHRN NAGA TRIM35 GAPDH XPR1 EPSTI1 MYADM COMMD9 PHF21A PPIP5K1 GZMB ISCA1 CD38 HSD17B11 CD160 IFI6 ABHD13 ALKBH8 EIF2S2 MKNK2 MTR KLRC4 PLCXD2 PEA15 ABCF3 CCNC TNS3
Column: 41698_2025_883_MOESM9_ESM.xlsx-Sheet1-100_top_largest_coefficients_from_logistic_regression_for_RL_class_prediction

Paper: PMC11961619
